Source: Rummagene, which extracts columns of genes from supplementary tables. Genes are given as human symbols even where the study used another organism, and not in the table's order.

Genes (32): ACTB CD160 COL13A1 CX3CR1 ECSCR FGFBP2 GAPDH GNG11 GNLY ICAM2 IL1B KLF4 KLRD1 KLRF1 LDHA MALL PECAM1 PGM5 PLA1A PLAT PPM1F RAMP3 RAPGEF5 ROBO4 SAA1 SELE SH2D1B TEK THBD TM4SF18 VWF YME1L1
Column: Table_1.docx-0-Gene
Caption: Grouping and in detail description of the individual genes is summarized below and in **Supplementary Table 1**  Click here for additional data file

Paper: PMC9099145
